Paper: PMC7980212
Gene lists read by software from the paper's tables and supplementary files (Rummagene). Names were converted to human gene symbols, whatever the organism studied; row order is not kept.

Column: SCT3-10-610-s001.docx-1-Gene
Caption: cultured with osteogenic differentiation medium containing anti‐DKK1 antibody or IgG isotype control. See Table **S1**  Supplementary Table S1 Supporting information  Click here for additional data file
Genes (10): AXIN2, BCL2, BCL2A1, CCND1, COL1A1, DKK1, GAPDH, MCL1, RUNX2, WNT5A
